Paper: PMC7477633
Gene lists read by software from the paper's tables and supplementary files (Rummagene). Names were converted to human gene symbols, whatever the organism studied; row order is not kept.

Column: fgene-11-01004.nxml--Gene; fgene-11-01004.nxml--Genes
Caption: GATA3, ARID5B, IKZF1, and CEBPE were significantly associate with ALL susceptibility in all-age patients (**Table 3**)  Association of the GWAS hits with ALL susceptibility in all-age Chinese patientsARID5BGATA3IKZF1CEBPEPIP4K2AERG
Genes (6): ARID5B, CEBPE, ERG, GATA3, IKZF1, PIP4K2A
